Paper: PMC12063672 (part 2 of 3)
Source: Rummagene, which extracts columns of genes from supplementary tables. Genes are given as human symbols even where the study used another organism, and not in the table's order.

Column: 1415-4757-GMB-48-02-e20240138-s6.pdf-29-Gene
Genes (40): ID2 KPNA2 OASL CILP2 HEYL SMKR1 VPREB3 GJA1 CD2AP RHOD EPB41L2 OLFML1 NTN4 NMU EMB SIGLEC1 POLB VSIG2 CASQ2 MDFI TNXB SRPX2 EFNA5 NAXE H2AC8 ST6GALNAC5 C1QB PPM1H TFAP2A TUBB6 MAP3K8 CTSW MRPL15 EFEMP1 HPCAL1 SOWAHB MMP1 FPR2 RHOBTB2 PLAU

Column: 1415-4757-GMB-48-02-e20240138-s6.pdf-30-Gene
Genes (40): BCL9 CLEC4E TNFRSF18 CRIP2 ZFP36 PGM5 RXRG COL1A1 GLB1L2 SERPING1 STOM LYPD3 CST5 MBOAT1 CD83 MYH11 ITGA11 CHST15 VASH1 RCAN1 HCST CPNE7 PLEKHH2 COCH B3GNT8 PERP DOCK4 CNN1 PRELP ARHGAP40 CNR1 PTGER4 COLEC12 PLXNB3 SACK1H COL4A3 BICDL1 PLPP5 H1-2 VIM

Column: 1415-4757-GMB-48-02-e20240138-s6.pdf-31-Gene
Genes (39): CITED4 H2AX FLVCR2 SCN7A CA9 MAL FGD6 ETV5 C1orf115 FOSB CYB5A MFAP2 MAB21L4 OPLAH ITGA2 DEPTOR LDAF1 RSPO2 MICAL2 ENO1 COMP AARD TXNDC17 CCN4 DDIT4 TBX15 CP SACK1B ANP32E VCAN EXOSC5 CR2 ADAM15 FAP ITGAL AMOTL1 ADAM9 CTSH SNX30

Column: 1415-4757-GMB-48-02-e20240138-s6.pdf-32-Gene
Genes (40): PI16 TMEM45B HORMAD1 TLCD1 CSF3 PPIF ARHGAP30 BTG2 TMEM47 CFB IL4I1 CXCL2 GPER1 CST1 LIFR ABLIM3 MAP7D2 NR4A3 SLC16A5 HEY1 NECTIN1 CYP27B1 MMRN1 GSTA4 ARID5A SCG5 SYT7 CELF2 WNT9A STRIP2 GOLGA7B KRT16 SLPI POSTN GALNT14 GALNT3 SLC51B THEM5 ERICH2 FSTL3

Column: 1415-4757-GMB-48-02-e20240138-s6.pdf-33-Gene
Genes (39): KPNA7 MMP14 SOD3 TDRD10 GGTLC1 BMP6 SFTPB PPP1R14D RNF144B FOXF2 CDKN2A ATOH8 RNASE1 RGS16 CXCR2 BAIAP2L2 MTURN EPHB3 F2RL3 MELTF APOLD1 KLF15 KLK11 FOXA1 OLFML2A NR4A1 HLF CDCP1 PTMS SPTBN1 SLC2A3 GJB3 TMPRSS11E NKG7 ID3 GINS4 KLF4 SRPX CTF1

Column: 1415-4757-GMB-48-02-e20240138-s6.pdf-34-Gene
Genes (39): GCNT3 KRT6A BIK SPOCK1 SEMA6D H4C8 SPINK1 MMP19 UBE2S COL1A2 MNDA MT1M FCER1G CXCR1 SESN1 PGC MYRF SEC14L4 GJA5 APLN EPHX4 SYNDIG1L FGFR2 SEMA4B CPA3 PPARG FERMT3 SLC7A8 IL20RB NPR3 C7 HPGDS CD24 SLCO2B1 SAMHD1 TSKU KLF10 RFX2 TMT1B

Column: 1415-4757-GMB-48-02-e20240138-s6.pdf-35-Gene
Genes (40): H3C4 SCGB1A1 OGN SYTL2 CASS4 RPL22L1 H2BC21 H3C10 CEBPA TOX3 APOL3 CENPM TMEM132A SLC6A8 VAMP2 LAPTM5 GABARAPL1 CLIC2 LEMD1 IL20RA IFITM2 APOC1 PKIB CDKN2B SERTAD1 F2RL1 CA3 ITLN1 UGT8 FKBP10 FDCSP ALAS2 IQCN XKRX MMP28 MTHFD2 FIBIN CDKN1C MMP13 BEAN1

Column: 1415-4757-GMB-48-02-e20240138-s6.pdf-36-Gene
Genes (40): CILP HOXB7 ALOX15B LYPD1 CEBPD NFKBIA SOX18 GNLY PCDH17 KLK7 EMP1 IGFBP3 SLC17A9 RAC3 ELOVL6 SYT12 FCN1 NME4 HIF3A B3GNT7 IL7R DUSP4 CERCAM S100A2 KRT15 RGS5 TUBA1A GCLC FPR1 SIX1 COL6A3 LMO7 C4BPA ADGRF1 IL6 NPC2 SCTR DCN MUC13 LARGE2

Column: 1415-4757-GMB-48-02-e20240138-s6.pdf-37-Gene
Genes (40): DUSP1 AOC1 MET POMK ZBTB16 HLA-DRB1 CDC42EP2 LAMB3 MMP9 JUNB PFN2 SPTB MAFF SIGLEC14 PDGFRL SLC7A5 RASL11A S100A12 C2CD4A SLC34A2 FGFBP2 PLOD2 ASPH DEPP1 C16orf89 COL4A4 PTK6 IRX1 KCNJ15 H2AC25 UNC13B EMP3 ATP13A4 TRIM2 CX3CL1 SLC25A25 C1QC PTPN13 PER1 FZD4

Column: 1415-4757-GMB-48-02-e20240138-s6.pdf-38-Gene
Genes (40): H2AC13 HCAR2 EIF4EBP1 HTR3A COL15A1 ZBED2 H4C12 HLA-DPB1 PRRX2 CLEC12A GPX2 COL7A1 EGR1 SCARA3 SCEL FNDC1 FOXA2 RAB27B B4GALNT4 SRGN ADGRF5 MUC20 CEACAM1 ATF3 VAMP5 LCN2 CXCL17 H2AC7 MROH6 DNTTIP1 ALDH3B2 ADAMDEC1 IL23A HHIPL2 CD27 FCGR3A TP53INP2 NAPSA GALNT6 SFRP5

Column: 1415-4757-GMB-48-02-e20240138-s6.pdf-39-Gene
Genes (40): CPM SBK1 TMPRSS2 VSTM2L ELN REEP6 GJB5 CNFN MUC4 ICAM1 ADA2 HGD RFLNA SLC16A14 SCD H2BC9 IL2RA CD74 ARSL SERPINE2 SORL1 CLDN10 PHLDA2 HLA-DPA1 LOXL2 BEX5 POU2AF1 H2AC11 PLA2G4A ERV3-1 ALDH1A1 KRTCAP3 SLC7A11 CHI3L2 SLC16A3 IER2 DCBLD2 KCNK1 GBP4 LRRC15

Column: 1415-4757-GMB-48-02-e20240138-s6.pdf-40-Gene
Genes (40): RRAD TNNT1 MAOA CCN1 MS4A4A SGK1 DMBT1 C11orf86 SPRR1B CD79A UBD HOPX BASP1 CA2 AADAC WFDC3 SPNS2 LY6D FCGR3B PDPN H4C5 SOCS3 HRCT1 PRRX1 HAS1 IL33 QPCT B3GNT6 PANX2 CCN2 DIO2 SELE IL33R ID1 THY1 SCARA5 HLA-DRA RCN3 CCL24 NR0B2

Column: 1415-4757-GMB-48-02-e20240138-s6.pdf-41-Gene
Genes (39): AHNAK SLAMF7 NCCRP1 RAB11FIP1 LRRN4 KRT17 MT-ND1 BCL2A1 RTN4RL2 FNDC4 H2BC11 TFF1 H2BC18 MMP7 CCL2 NTM H3C6 CT83 SMOC1 MZB1 FOS HILPDA PAEP C2CD4B H2AC17 EGR2 TXNRD1 TCN1 CCL19 KDM6B COXFA4L2 PCP4 TRIM31 CFTR FOLR1 SGPP2 S100P SYT13 AKR1B10

Column: 1415-4757-GMB-48-02-e20240138-s6.pdf-42-Gene
Genes (39): PKP2 MT-CYB VSIG1 PRAME RND1 SLC16A9 IVL APOBEC3B MT-ND2 SERPINA1 CXCL3 AGR2 TESC GAL H1-4 TMEM45A KRT81 FGL1 CDA LTF NFKBIZ LAMC2 PMAIP1 H2BC17 ASPN AQP9 SLC22A3 S100A7 TNC TREM1 POF1B FBLN1 FOXA3 FGB CACNG4 GZMH CEACAM5 H1-3 IGLL5

Column: 1415-4757-GMB-48-02-e20240138-s6.pdf-43-Gene
Genes (40): MUC5B ERN2 SFRP4 BHMT2 H2BC13 MT-ND3 MT-ND4 CRLF1 H3C3 SPRR2D CPS1 CST6 CLU SFTA2 STEAP4 H1-5 H2AC20 MUC21 H2AC16 H3C2 SAA1 PCSK1N CLDN3 TMSB15A MT-ATP6 FCER1A BARX1 WFDC2 PKP1 MT1A TGFBI MT-ND4L UCHL1 CD163 HLA-DRB5 SCGB3A2 BCAS1 AGT MT-ATP8 H4C4

Column: 1415-4757-GMB-48-02-e20240138-s6.pdf-44-Gene
Genes (30): HMOX1 EDN2 MUC5AC S100A4 H4C2 H2AC12 TRIM29 H4C1 BPIFA1 H4C3 AGR3 INHA H2AC21 PPBP AKAP12 SCGB3A1 CLDN6 H2BC14 CLDN1 H3C7 H2AC14 H2AC4 SLC26A9 INSL4 H3C11 CIMIP1 H4C13 H4C6 CHI3L1 TSPAN8

Column: 1415-4757-GMB-48-02-e20240138-s7.pdf-0-GENE
Genes (28): SCT BAHCC1 IFFO1 N4BP1 PCDH17 SATB2 LRBA TAOK2 CBLN4 DOCK9 ARRB1 DPP6 EEIG1 ST18 TBX4 C1orf198 RBMS1 PITX1 PCDHGA4 ASAP2 LRP2 PTPRN2 ZIC1 HOXD12 C12orf42 KDR CD36 ZIC4

Column: 1415-4757-GMB-48-02-e20240138-s7.pdf-0-GENE_1
Genes (27): CALCOCO2 C1orf94 AJAP1 RBPMS2 TBPL2 IRAG1 SGF29 PKLR IRX4 NHLH1 CAPN2 PODN PROCR PAX2 ALX4 ZNFX1 LYRM4 SEMA4A NEUROG1 NKX6-1 HPCAL1 SLITRK1 CNGA3 PRDM6 M1AP LHFPL6 SLC12A5

Column: 1415-4757-GMB-48-02-e20240138-s7.pdf-0-GENE_2
Genes (27): KCNA6 ZNRF1 LAYN CACUL1 COCH TCF15 HOXB7 DUSP16 DTNBP1 PHACTR2 PTGER4 F10 ACHE CCDC3 BCAN ZNF697 MTURN PRRX1 ZFHX3 GALNT17 DLX4 IQSEC1 SLC24A4 SLC37A1 PRDM16 NECAB1 ZNF366

Column: 1415-4757-GMB-48-02-e20240138-s7.pdf-0-GENE_3
Genes (27): AVIL GSX1 LYPD5 CDH4 F7 KSR2 CTXN2 ST8SIA1 SIPA1 MAP1A ADAMTS18 ITGA8 HOXA4 FAM135B PTPRU HES3 CHL1 MCOLN2 TSPAN9 COMP GRIN3A MSRB3 L1TD1 MPO GBX2 ZFHX4 ASCL2

Column: 1415-4757-GMB-48-02-e20240138-s7.pdf-0-GENE_4
Genes (27): EPHA5 BEND4 MYPN RPH3A EHMT1 NID2 ACOT11 EPHA8 ZBTB16 ZNF529 SGIP1 PPP2R2C THY1 ADAP2 MUC4 SMAD7 TCAF1 SOD3 CNNM1 KIF26B SMO MYBPC1 GRIA2 SPECC1L SYT6 MOV10L1 TRIM54

Column: 1415-4757-GMB-48-02-e20240138-s7.pdf-0-GENE_5
Genes (27): MGAT5B AMOTL1 PCDHGA5 ITPRIPL1 PRR29 SLC22A17 ADRB1 MAP3K8 MTRFR SOBP MYO1G TP53INP1 CORIN GRIN2C PDE2A URAD SCUBE3 ADAM22 KCNJ10 GRID2 ANP32A KLK13 KANK3 RGS9BP IGLON5 P2RX1 MOGAT3

Column: 1415-4757-GMB-48-02-e20240138-s7.pdf-0-GENE_6
Genes (26): POU3F1 PRKCE ST8SIA6 CDH7 CELF3 NRG2 GALNT15 MAP3K14 IGFBP2 VGLL2 GPER1 F2RL3 INSC MDGA1 SYNGR3 CELF2 OPCML SCFD2 GALR3 SEL1L3 PUF60 ZNF804A MLNR GSE1 NDST1 KANK4

Column: 1415-4757-GMB-48-02-e20240138-s7.pdf-1-GENE
Genes (38): SKAP2 ERICH1 ATP1A1 SKI TP73 GMDS ZSCAN18 NOD1 GP1BB CRYL1 TNS1 SIM1 CLEC14A FGF14 HOXD10 INO80 CDC42 RGS3 EDNRB YPEL2 METAP1D AGER HAS1 FOXK1 GLI2 DCHS2 TFAP2D TAL1 KCNJ8 PEAR1 MAP3K3 CASZ1 PAX9 HOXD4 PINX1 SDK1 PITX2 CRACDL

Column: 1415-4757-GMB-48-02-e20240138-s7.pdf-1-GENE_1
Genes (40): TMEM88 GATA3 GABRG3 CPXM2 RNF39 HDAC7 CSMD1 HOXD13 P2RY12 SELENON MNX1 CRYBA2 PRIMA1 TMEFF2 ADCYAP1 HLX MSC ZIC5 UVRAG GAD1 HOXC12 PHOX2A NKAIN3 MAML3 MAP3K11 HOXA9 ADAM30 NFATC2 QTGAL NHERF2 GRM1 CNGB1 ELL LHX3 C1QL3 COLEC11 GRK5 LHX8 FMN2 PNPLA1

Column: 1415-4757-GMB-48-02-e20240138-s7.pdf-1-GENE_2
Genes (39): BDNF GDF7 MDFI ZNF608 MMP9 KLHDC7B MAPK4 LVRN CRAMP1 TBX20 HOXB6 ASCL4 GPC6 DPYSL2 ITIH5 FOXF1 MTCL2 RIMS3 MAPK14 NKX2-3 ACTL6B EBF3 LRP5 TTBK1 BARX1 KCNIP4 NPHS2 MEGF10 SLC32A1 CALCA FREM3 GJA4 TMEM240 CPT1B JAKMIP3 DLX5 NOL4 SYN2 DIP2C

Column: 1415-4757-GMB-48-02-e20240138-s7.pdf-1-GENE_3
Genes (39): ISL2 CDH8 AVPR1A CACNA2D4 RUSC1 GRID1 PAX8 MYO10 ATOH7 SP8 SLC6A2 HERC1 PBX1 OCA2 AMER3 AKAP13 CCNY CLDN18 ECEL1 PRAC1 HERC3 PDGFRA CHD9 MOB3C ATXN2 CYRIA VENTX CLRN1 GPR78 CPXM1 RSPH6A UNC79 KCNG3 ROBO3 NR1I2 KCNK9 EPO GLRA1 GAS1

Column: 1415-4757-GMB-48-02-e20240138-s7.pdf-1-GENE_4
Genes (35): ARL5C ACSF2 TCERG1L LRIT1 GSC2 NTNG1 NOTCH1 CBX2 KIF1A WNT10A PIF1 PLPPR3 KCNMA1 UTS2R ZEB2 SETBP1 RASSF2 LIN28A ADCY9 PDZRN4 DNAJC6 CBX7 MYLK SLC17A8 NPY5R SHANK2 UCP1 TOX2 HTR5A DAB1 ARID3A FIBIN CLDN5 MACROH2A1 MPPED2

Column: 1415-4757-GMB-48-02-e20240138-s7.pdf-1-GENE_5
Genes (37): DRC5 RASGEF1C MYO15B SLC17A9 HEPACAM RIMS2 CHRNA4 BTN1A1 KCNAB1 TNXB CLVS1 PDZRN3 IZUMO2 POFUT2 KICS2 RFX1 CYP26C1 CACNA1H BARHL1 ZFR2 CR1L PARP15 FARP1 TLR5 RYR3 OLFM3 SNX29 TMEM220 NAGK EYA4 NGF RAI14 TAFA4 RBP4 PROKR2 KCNN2 INSM1

Column: 1415-4757-GMB-48-02-e20240138-s7.pdf-1-GENE_6
Genes (39): OTOP1 PPT2 JAK3 SH3BP4 ALKAL2 TSHZ3 PLK5 GALNTL6 OBI1 FRMD3 CRYM ADAMTS2 RINL TMOD3 ELMO1 SLC9A1 ZNF830 NKAIN4 ARHGEF25 EYA2 ZNF300 DPYSL5 ETV6 IRAG2 VWA7 DRC8 ABCG5 ZNF667 RNF150 RBFOX3 RYR1 CRTC1 PPP1R16A TCP11 ZNF215 CXCR6 SRGAP3 GABRB1 MAPT

Column: 1415-4757-GMB-48-02-e20240138-s7.pdf-2-GENE
Genes (33): MEX3A VPS53 JARID2 MEIS1 ST8SIA3 EMX2 LRRK1 EFNA5 IFT140 PCDH8 DNAH17 TRAF7 TIE1 CRCP ARHGEF4 ZNF106 GRIK2 MIER2 GDNF HOXD9 HOXD11 CTBP2 WNT3 CYREN LHX9 BHMT MEGF11 NXN TULP1 LHX1 TBCD ZNF232 TLX3

Column: 1415-4757-GMB-48-02-e20240138-s7.pdf-2-GENE_1
Genes (34): FGF5 PAX7 RERE KCNA1 GABRG2 GPR26 CMIP ANKRD6 FBRSL1 LMX1A ZNF274 HOXB3 INF2 ANKMY1 CPEB3 MYO1B NDNF DRD5 ITGB5 TBX1 SLC7A14 MAMDC2 HOXB1 MRGPRF HOXA7 SHANK3 UGT3A1 SPARCL1 FOXI2 PIEZO2 TGFB3 SNX20 ZFP42 ATP8A2

Column: 1415-4757-GMB-48-02-e20240138-s7.pdf-2-GENE_2
Genes (35): SLC26A9 PRKCZ BARHL2 VPS13D TMEM245 TRPC3 CPNE7 ABCA3 PRRT1 SLC8A3 SASH1 SNRPN TTC28 CARMIL1 HAND1 ROBO1 PLD5 NRG1 CNTNAP5 POU2F2 HOXC8 CHST12 PARD3B NEUROD1 SPEG BSX C14orf39 TBX18 GDF2 TRPC7 NTRK1 SHC1 NR1H3 SHISA3 SH3PXD2A

Column: 1415-4757-GMB-48-02-e20240138-s7.pdf-2-GENE_3
Genes (36): ST6GAL2 ASCL1 RXRG GABRA1 ZAR1 CDKN2A WNK4 IGF2BP1 LASP1 KLHL29 SMCO4 PDPN KLHL33 CCDC102A IFT38 FAM43B CLVS2 CPLX2 GPBAR1 ADAM11 BTBD3 SNCA ATP2A3 SYNPR TEK SRL POU3F3 PRKCB NRSN1 PPP3CA SLC4A4 MAP4K4 GIPC2 VGLL4 RARRES2 ITPKA

Column: 1415-4757-GMB-48-02-e20240138-s7.pdf-2-GENE_4
Genes (36): INCA1 TOM1L2 COX10 INA CHODL GPATCH8 CARTPT GRM8 SLC27A1 RTKN KCNC1 FCHSD2 GDF10 SLC22A16 ADARB2 PACSIN1 TMPRSS2 DOC2A HAS3 GFRA1 HOXC11 JADE1 COL14A1 NPY CNMD SMTNL2 HAPLN4 ULK4 ISLR2 H4C6 PISD CDX1 C6orf132 CACNG2 ITGAL DUOX1

Column: 1415-4757-GMB-48-02-e20240138-s7.pdf-2-GENE_5
Genes (36): IGF2BP3 SLC24A2 SLC30A2 ITGA5 TNFSF11 ART4 PDS5B SULT4A1 LSM12 DKK3 PEAK3 GMPPA EDARADD NOS1 DES BRINP2 ICAM5 GPC5 EDEM3 COL4A1 ZNF385D ITM2B KCP ABHD12B HAPSTR1 KCNA2 GUCY2D PLEKHB1 KLHDC4 JAKMIP1 SLC10A5 PTHLH HEMGN UNC13A PSMA1 NLRP6

Column: 1415-4757-GMB-48-02-e20240138-s7.pdf-2-GENE_6
Genes (36): ZBTB20 LURAP1 PLAGL2 CDHR5 PCBP1 PRICKLE1 HGF TRPA1 ATG9B MAD1L1 DOK5 ARPC5 C19orf38 GARIN5B ZNF280B KIAA1217 ASGR1 ATP6V1B2 SPTY2D1 TM6SF1 NRG3 DESI2 STK24 TNRC6C FAF1 LDB2 VCAN ANKK1 PDE10A TMEM179 CREB3L1 DOCK6 TMEM8B MME RAB8B ARPC2

Column: 1415-4757-GMB-48-02-e20240138-s7.pdf-3-GENE
Genes (34): AMOTL2 GDF1 OTUD7A CFAP20 MCF2L FERD3L ABCG1 EHBP1 RD3 ELAVL4 SLC41A3 TLNRD1 NXPH1 HOXA2 KHDC1 PRAC2 PCDHA2 OTX1 FES TBC1D24 EOMES SPTBN1 MAP7D1 FAM53B CPEB2 HTR1A EN1 SIPA1L1 IGFBPL1 SRCIN1 HOXC4 LRMDA ERN2 ATP11A

Column: 1415-4757-GMB-48-02-e20240138-s7.pdf-3-GENE_1
Genes (33): NSD1 C1QL1 LHX5 DGKI TBC1D22A SLC18A3 CTSK KLHDC8B KLHL26 KRT72 DGKA CHRM1 SGMS2 CUEDC1 ZNF208 SKOR1 SIX3 EMILIN1 SLC12A4 POMC ANKS1A CAMTA1 MYORG SDCCAG8 KCNB1 PPP1R16B FGF8 CHKA ZNF98 RBMS2 DBP EPHA10 GLB1L2

Column: 1415-4757-GMB-48-02-e20240138-s7.pdf-3-GENE_2
Genes (32): SOX7 S1PR5 CELF4 TENM4 ASTN2 SHISA9 CDH22 ARHGAP26 KLC1 UFSP1 UTRN ZNF536 SHH ABI3 ONECUT3 ZNF560 PEX14 DRAXIN BCL11B DMRT3 PDLIM1 KIF13B RXRA HECW2 C10orf105 RGS20 CCDC152 PLEKHN1 IHO1 FGF12 CCK TRAF3

Column: 1415-4757-GMB-48-02-e20240138-s7.pdf-3-GENE_3
Genes (37): SP9 EPS8L1 SHISA7 CASKIN1 NKX2-4 B4GALT5 GPRC5B ALPL CNTNAP2 CAST VIPR2 PRR18 ADAMTS5 HBM RGS14 ALDH1A2 NPTX2 FEV GLRX LOXL2 NEFH ISL1 TMEM26 NCOR2 ZIC2 ZMYND15 TRIM62 VAC14 NPBWR1 LTBP2 AMH EHBP1L1 NPAS4 CCDC181 RAX AKAP12 MEIS2

Column: 1415-4757-GMB-48-02-e20240138-s7.pdf-3-GENE_4
Genes (35): LMO2 NPDC1 SLITRK5 C1QL2 NEURL1 SNX29 ITGA6 HOXB13 PCDHB7 FAM228A ZSCAN23 TDRD10 FGF2 SCARA5 CDHR1 SLC30A10 FNDC3B SYT3 KCNB2 OBSL1 ATP5MC2 ARHGAP44 SLC25A33 PTPRF POM121L2 PCDHA1 ATOH1 TRIM36 PDE4B TUBB6 PPP2R2B SLC5A8 CASKIN2 PRKG1 SLC17A7

Column: 1415-4757-GMB-48-02-e20240138-s7.pdf-3-GENE_5
Genes (35): KCNH4 CADM3 PLXND1 COL11A2 RNASE7 SYT10 ARPC1B PLXNA4 PTPRO FBXL18 PKHD1 FSCN1 CLEC4G CD247 GTF2IRD1 SLC12A8 GABRA2 HRH3 DEXI MAP3K7CL MAPK10 PHACTR3 SDK2 SLC19A3 ABCB1 UBE2QL1 TM6SF2 ARHGAP18 KLHL21 SLC13A5 ME3 LIMA1 CCNJL SCRT2 PTH2

Column: 1415-4757-GMB-48-02-e20240138-s7.pdf-3-GENE_6
Genes (36): GRIN2B FZD7 SOX5 H3C6 PRKAR1A MAFA CLIC4 MEDAG CCNA1 SFRP4 CTSA BMAL1 HIF3A FGD6 ARHGAP20 LEF1 ZNF804B SNAP91 ITGBL1 RGCC LIMS1 ACACA H2BC9 NDRG4 KIF1B NRP2 CFAP90 OTOP2 B3GALT2 TSPYL5 FAT4 LIFR GPR37 PSEN2 ASTN1 MC4R

Column: 1415-4757-GMB-48-02-e20240138-s7.pdf-4-GENE
Genes (31): HOXD3 FEZF2 TFAP2A RGS16 KCNS2 ZSCAN12 YJEFN3 LEP PRDM8 PCDHB15 DDX25 PIK3CA PRDM14 GNA12 FOXK2 ZMIZ1 CYRIB DLX1 VSTM2A CMTM2 SPG7 COL26A1 GAK SOX17 RBFOX1 PAX3 TBR1 MSX1 HAND2 CTDSPL KLHL31

Column: 1415-4757-GMB-48-02-e20240138-s7.pdf-4-GENE_1
Genes (31): GCM2 RASAL1 GSC CHLSN TLX1 KLHL2 MAL SOX1 ANKRD55 CAPZB SHOX2 CSMD3 VILL GALR1 RYBP GATA4 SLCO3A1 TMEM63C ST8SIA5 SLC6A17 GPR83 RFX4 SIPA1L2 MEI1 AK8 DUOXA2 ZPBP2 CRISPLD2 TNIP1 TSSK6 IGFBP4

Column: 1415-4757-GMB-48-02-e20240138-s7.pdf-4-GENE_2
Genes (31): PCDHGA1 KCNA5 CACNG3 CADPS GRM3 HSPB2 PPP1R17 UBE2V1 WDR20 KCNQ1 PITPNM2 LRIG1 SPAG6 ADIPOR1 CMTM8 CHST11 GABRA5 ZNF577 IGSF21 ABHD2 TMC2 MAP2K1 PTPRM CDH23 SHANK1 EDN3 TMEM145 RALA ERCC4 KCNG1 MYOD1

Column: 1415-4757-GMB-48-02-e20240138-s7.pdf-4-GENE_3
Genes (32): CALY C8orf58 GPRIN1 SHF TRABD PRDM12 AIFM3 COL5A2 BCL2L11 DOCK3 SYNDIG1 VAMP5 CACHD1 ACTN1 HOXA1 DLX2 WDFY2 LRRK2 CALB1 ARID3C KCNA4 BMERB1 KCNH5 UNC5A COX7A1 TTLL10 NAT16 IQCE TRIM40 NODAL UBE2O KCNK12

Column: 1415-4757-GMB-48-02-e20240138-s7.pdf-4-GENE_4
Genes (33): SCUBE1 PGLYRP2 FTO TAFA5 AKT1 CTTNBP2 LAMB1 ZNF660 TNIK TTYH1 PPP1R13L DYNC1I1 ITGA2B CAMKK2 CARD14 SSH2 KLC2 CARMIL2 RASA3 PDE4D ZBTB18 IGSF9B RIPOR2 SLC35F1 POU4F3 TMEM74B BLTP3B PLEKHO1 PAPPA ANKS1B THSD7A CALN1 UGT3A2

Column: 1415-4757-GMB-48-02-e20240138-s7.pdf-4-GENE_5
Genes (32): FBXL7 DNMT3B GNAL ZPBP LPIN2 WNT3A SLC26A5 FEZ1 CD300A BACH2 FFAR4 SRGN PCDHB5 SOSTDC1 SYDE1 EPHB2 PTPN5 MPV17L GPR88 LRRC3 NEUROD2 LAMA2 SEMA6D ALDH1A3 ZDHHC3 ZNF471 MCU NFASC ZIK1 P4HA3 TMEM130 NHLH2

Column: 1415-4757-GMB-48-02-e20240138-s7.pdf-4-GENE_6
Genes (31): KIF13A FSCN2 GRIN1 FLACC1 ZNF879 CD96 NKD2 RNF220 OSBPL5 GLI3 CDH12 GJB2 KCTD2 EXPH5 FRMD4B CYP11A1 NOTCH4 GULP1 ZNF703 SYT9 TNK2 MMP16 APBB1IP SRD5A2 PLA2G7 PKIA FGD4 VAV3 DPF3 CLMP ITPRIP

Column: 1415-4757-GMB-48-02-e20240138-s7.pdf-5-GENE
Genes (38): XPO4 CLDN19 LHX2 CACNA1B COL23A1 EVX1 PITPNM1 CRYGD VAX1 PITX3 TCEANC2 SCARF1 TOLLIP GPR6 PLEKHO2 TRAPPC9 PLOD2 SND1 GPR21 CUL1 ALX3 PPFIA4 ONECUT2 EVX2 TBX15 CA3 ADGRL4 HOXA5 PDX1 MAGI2 NR4A3 CSTPP1 PCDHA6 SMPD3 PXN TSPAN14 GRK7 KRT81

Column: 1415-4757-GMB-48-02-e20240138-s7.pdf-5-GENE_1
Genes (36): PTGDR RESP18 KCNJ3 HMX2 HCK COL2A1 FAM110A PXK NGEF FOXL2 HOXA10 NRXN2 LRRFIP1 KCNH7 FOXG1 SLC2A14 COQ8A TAMALIN FOXP4 CUX1 CNIH3 CHAD PIGV JDP2 GPNMB CCDC146 RIBC2 SLC30A3 PROSER2 RREB1 HYAL2 GPR20 CTNND2 VARS2 APBA2 PCDHB3

Column: 1415-4757-GMB-48-02-e20240138-s7.pdf-5-GENE_2
Genes (39): SOX11 SYCP1 DAGLA CYTH1 TMEM132D FMN1 RASGRP2 DNAAF3 RALYL GPR149 GMIP HK1 ATP2B4 HCN1 GRP APCDD1L HOPX NETO1 GIT2 MAGI1 KLHL1 CORO1C TTC36 SYNDIG1L LPCAT1 NOS3 SLC8A2 RUNX1 FIGLA DPYSL3 FZD2 FOXD3 TIMP2 NDUFS2 DLL1 CYTL1 NOX4 CADM2 ZMYM4

Column: 1415-4757-GMB-48-02-e20240138-s7.pdf-5-GENE_3
Genes (38): WDR88 PDE1A VMO1 DUOXA1 MMP23B GFPT2 ACVRL1 DOCK2 SMOC2 C1orf54 RARG C1orf87 WNK2 GAB4 RGS13 SACK1F FZD10 SCHIP1 P4HA1 SLC6A7 CILP2 PIK3R5 ARSG SORCS3 MARCKS ADAMTS16 INPP5B KCNT1 CACNA1A MROH6 GATAD2B TBC1D10C NRN1L CRABP1 ADCY1 PTPRG SRRM4 AKNA

Column: 1415-4757-GMB-48-02-e20240138-s7.pdf-5-GENE_4
Genes (38): FLRT2 COL11A1 DIXDC1 P2RX6 GPR139 CPED1 LRRC3B MLLT1 LRRC2 WNT6 CRHR2 SYT14 ZNF154 BCAS3 SV2C RBBP6 MOS MYRF ARHGAP10 APC2 SYT2 FGF3 ITGB4 GFOD1 SMIM3 PTPRR VPS37B GDAP1 ACVR1B KCNA3 GABBR1 BCL3 NTM TRIM26 MDGA2 ZNF521 UBE2Q1 DPYSL4

Column: 1415-4757-GMB-48-02-e20240138-s7.pdf-5-GENE_5
Genes (36): MSI1 PSTPIP2 CLXN CD302 KCNK10 MAD2L2 THADA SOX9 CCDC40 SAMD12 PSTPIP1 SCD5 RNF112 PAK5 SYCN P2RX2 DNER LAMC3 TRIM8 CFAP65 CLCF1 GGPS1 PKD2L2 AMER2 PLCG1 NPTX1 TMC1 MEIOC ZSCAN31 MMP2 GHR GAL NTRK3 OPRD1 SHISA2 TCL1A

Column: 1415-4757-GMB-48-02-e20240138-s7.pdf-5-GENE_6
Genes (21): CATSPER4 COL12A1 PRSS27 SLC38A2 CD1D EFEMP1 MERTK KCNIP1 PREP JAM2 CCNP LTBP4 CDK15 EPS15L1 STX1B NEDD4L PHF21A ATP2A1 TACC1 ETS2 DYDC1

Column: 1415-4757-GMB-48-02-e20240138-s7.pdf-6-GENE
Genes (31): PRLHR PTF1A CACNA1I FOXB1 C1QL4 TEKTL1 NKX2-6 NKX2-5 SST KRCC1 CACNG8 LMX1B TCF21 ALX1 PCDHGA2 EPB41 CBLN1 SBNO2 NKAPL RBM20 PHACTR1 SCN1B PEX5L PCDHB16 EEF1A2 CPN1 OCA2 MBNL2 SIX2 EBPL SLC45A4

Column: 1415-4757-GMB-48-02-e20240138-s7.pdf-6-GENE_1
Genes (33): DPYS GPR25 TRH VSX1 IRX1 DRD2 RASGRP3 POU4F1 S1PR1 CDK17 PGLYRP1 ATXN7L1 RARA PID1 TRIM59 CYP26A1 GDF6 GAL3ST3 BOP1 TXNIP TSPAN4 MEOX2 OVOL1 EGFLAM NYNRIN OPLAH FRZB PKMYT1 SFRP5 ZNF648 AOC2 GSTM5 ALOX5

Column: 1415-4757-GMB-48-02-e20240138-s7.pdf-6-GENE_2
Genes (34): PAX5 ADGRA1 CTDSP2 DLC1 PTH1R CRCT1 GREM1 PFN3 NRXN1 ABCA4 CHRDL2 TRIM58 DBX1 GJA3 TNK1 GDF3 ABCC8 MATN4 ITGA4 TLX2 PRKCG GRIK1 PAPOLB VWA8 EIPR1 CRMP1 GRID2IP LEPR AOX1 DLK1 ARHGEF3 MFAP4 PCGF3 ULBP1

Column: 1415-4757-GMB-48-02-e20240138-s7.pdf-6-GENE_3
Genes (35): CFAP46 CFAP61 PIWIL1 SALL3 RELN FEZF1 SERPING1 FLT1 NGB CHST2 BCAT1 HOXC13 SPHKAP CTNNA3 SLC11A2 HRK CNTN6 ECE2 HOXC9 SFRP1 PNMA2 PIK3R1 MKRN1 HOXB8 KSR1 ASPG MED24 HECW1 RAPGEF5 DSTYK UNC5D GFI1 LRAT NWD2 MPPED1

Column: 1415-4757-GMB-48-02-e20240138-s7.pdf-6-GENE_4
Genes (34): CNR2 NFIX SH3BP5 COX6B2 TAFA3 UNC80 TMEM131L HHIP MINPP1 APBA1 TET1 ZSCAN30 ASB2 PAQR9 FGF10 ALK ZNF578 SLC6A1 ZNF677 RGMA IL17REL IRF4 IGF1 TRIM71 ILDR2 AGTR1 LRRC8C GLDC GP5 JAKMIP2 NUB1 PHLDB2 MATK RASGRF2

Column: 1415-4757-GMB-48-02-e20240138-s7.pdf-6-GENE_5
Genes (32): AKAP7 KIRREL3 OR2L13 ELAVL3 LSAMP TMEM121B IFI44L IRF8 ACAN MAP4K1 DCBLD1 SYT5 GPANK1 SLC5A7 PPM1H SNCB DTX1 PAK1 PTGIS CTNNAL1 SOX8 ZNF473 JSRP1 SLC13A3 RBM38 DGLUCY IFIT1 CYP26B1 GPR137B TBCEL MADCAM1 KIFC2

Column: 1415-4757-GMB-48-02-e20240138-s7.pdf-7-GENE
Genes (34): CHAT HDAC4 CRY2 CNTNAP1 DOCK5 ANKRD35 TBXT PHOX2B XXYLT1 MKX AMDHD1 FOXE3 ZNF709 NHSL1 KCNC2 SLC17A6 SLC6A5 DRD4 GJA5 ZDHHC14 TACC2 CALCRL CNRIP1 NEFM SLC25A2 DMRTA2 P3H2 CLDN11 TWIST1 CD8A CD248 NR2F1 ADRA2A KLF7

Column: 1415-4757-GMB-48-02-e20240138-s7.pdf-7-GENE_1
Genes (34): TIGD3 HLA-G WRAP73 HS3ST2 SLC38A10 ACTA1 KCNH2 RXFP3 ZNF132 PBX2 SLC10A4 TBKBP1 ZC3H3 LHFPL4 SORCS1 IL13 C1QTNF4 GLT1D1 TEX26 HOXA3 LDLRAD4 ASAP1 ZNF710 DACH1 KCNQ4 GNG4 SALL1 ESAM CYYR1 MTCL3 TCHH R3HDM2 TMEM196 NMBR

Column: 1415-4757-GMB-48-02-e20240138-s7.pdf-7-GENE_2
Genes (36): TIPE3 ABR GFRA2 ADRB3 ITPKB NR5A2 CCDC8 TRPM8 MT3 HTR1B DIO3 TMPRSS12 SEZ6L2 DSC3 MTMR7 LRRN2 SLC44A5 KDM2B ANKRD50 PAX1 ADCY8 EFNA2 MTSS1 SOX10 SFMBT2 FAM171A1 NPR3 VWA5B1 OSBPL6 ARHGEF10 AKR7L TBX3 HOXC10 FAM124B CSF3R HS3ST1

Column: 1415-4757-GMB-48-02-e20240138-s7.pdf-7-GENE_3
Genes (37): PRX CIDEA ELANE AMIGO3 HSPA12A H1-1 CASR RASL11B CA10 PIP4K2A CHST8 YPEL4 SUFU SALL4 PCMT1 SLC8A1 C10orf53 SPARC STAC2 HSH2D PHF21B NPY2R KCNK17 HSPG2 ALOX15 EGR2 KCNN4 CHGA FBXO39 CYB5R3 CHRD TWIST2 PREX1 ACTL9 FOXR1 QRFPR XPO7

Column: 1415-4757-GMB-48-02-e20240138-s7.pdf-7-GENE_4
Genes (38): SLC6A15 NR5A1 PITPNA PALM ADAM12 SCN5A PPM1L MAST1 PHF2 ARID4B PRR15 TMEM59L ANK2 PLEKHG7 SLC18A2 GASK1B HFM1 PTPRD SRRM3 OTOP3 NEFL MMEL1 ARL10 STK40 DSCAML1 CELSR3 CRHR1 JAM3 GAREM2 BST1 ASB18 TTYH3 KCNA7 C11orf87 UMOD GPR150 FGF19 PPP2R5A

Column: 1415-4757-GMB-48-02-e20240138-s7.pdf-7-GENE_5
Genes (36): GBE1 PARM1 GABRB2 ATP1B2 NBEAL2 FOXI3 SLC27A6 DRC2 NID1 ROR1 DSE TMEM132E CIT SPMIP8 EMILIN2 HOXD1 GAB1 RFX2 GLIPR1L1 LIPA CPLX1 SCN8A SLC6A3 SARM1 IL21R KY RASL10B VWCE PCDHA12 KLF14 MINAR1 TNFRSF11B CLDN22 ADAMTSL3 SH2B2 PPP1R14A

Column: 1415-4757-GMB-48-02-e20240138-s7.pdf-8-GENE
Genes (38): HIPK2 ADAM19 TBC1D1 TAFA2 PSKH2 OSR1 ARHGEF2 MBP FBN2 CDIN1 EN2 CDO1 GAD2 OSR2 CD34 CHST13 RGS12 SIX6 LBX1 OTX2 CDX2 SNTG1 GUCA1A PAX6 CNPY1 ESRRG RPTOR EPAS1 VSTM2B TFAP2B ADRA1A TSPAN10 EMX1 DENND3 TBX5 PER2 KIF21B OTP

Column: 1415-4757-GMB-48-02-e20240138-s7.pdf-8-GENE_1
Genes (35): NKX3-2 TMPRSS6 MEF2D NECAB2 SFRP2 PCDHB13 CWH43 CHRNB1 IRX2 CCDC81 CDK5R2 FOXD2 NINJ1 UNCX PDE4DIP OPRM1 LPAR5 RSPO2 ZC3H12D PLEKHA6 CDKN1A DDAH2 SHCBP1L KANK2 ZFYVE28 CECR2 CCDC69 DNAAF5 GRIN2A ARHGAP22 NRN1 WT1 HOXD8 MYH9 NEK6

Column: 1415-4757-GMB-48-02-e20240138-s7.pdf-8-GENE_2
Genes (36): NPHS1 CLDN14 EBF1 HMX3 HRH2 CXCL5 CTNNA2 COL5A3 VSX2 SPOCK1 SLIT2 FOXF2 WBP1L FBXO34 SPMIP5 FLT4 ANKRD13B RHOJ TF LRCH1 BHLHA9 DMRT1 PPHLN1 KCTD1 FAM181B FAXDC2 TRIM15 SORBS1 GATA6 LIN28B KCNK2 ADRA2C NTN1 OPRK1 VWC2 HOXB4

Column: 1415-4757-GMB-48-02-e20240138-s7.pdf-8-GENE_3
Genes (37): ARVCF MACC1 NAALAD2 FKBP5 RAPGEF3 SCN4B ADPRH TACR3 OLIG2 NXPH2 CLEC2L AFF1 PLCXD3 TRIM61 RGS10 ABAT ANTXR2 PLPP4 YWHAG AQP1 TMEM266 RPL22 SVOPL HJV RSPO4 GLIPR2 BHLHE23 PRRT4 SPOP POLR1A THBS4 DKK2 AHRR CDK2AP1 MAN1C1 ADGRF5 NOX3

Column: 1415-4757-GMB-48-02-e20240138-s7.pdf-8-GENE_4
Genes (35): FOXA2 AGRN FER1L5 DTNA NKD1 CDC14A NCAN ANGPTL2 GRIK3 CHRNG GRIA1 WFIKKN2 FOXL2NB CA12 SCARB2 B3GAT1 PROK2 NFAM1 PACS2 CBLN2 PRDM1 RIMS4 OXR1 PTGDR2 FERMT2 ASPNAT TNFRSF8 SCGN PRR35 DSCAM KIAA1614 LIN7A SLCO5A1 NSG1 USP12

Column: 1415-4757-GMB-48-02-e20240138-s7.pdf-8-GENE_5
Genes (38): ZNF662 GDA ERICH3 MKLN1 CCDC106 ZNF835 SPTBN4 SYT11 ZNF875 SALL2 FLNB IFFO2 COL1A2 PKDCC ELMO2 LAMP5 CMSS1 TRAK2 IQSEC3 PXDC1 SERTM1 GPSM3 FOXD1 XKR7 USP24 TPM4 CFAP77 CUX2 BHLHE22 ATRNL1 XRCC3 VGF H3C8 SEMA6A CREBBP RING1 TLE3 GATA5

Column: 1415-4757-GMB-48-02-e20240138-s7.pdf-9-GENE
Genes (36): MYF6 FSTL4 THRA PRKAR1B HPSE2 SYCE1 MCM6 ZNF837 FZD4 FOXE1 LBX2 GATA2 SULT1C4 TTC22 OPN5 GHSR SLC12A7 LIMCH1 GCK SMG6 GRM7 SSBP3 ADISSP PRDM13 LIMD2 PUS3 PCDHB4 ZNF438 VAX2 ID3 POU4F2 ZDHHC24 PCSK1 SUSD6 NR2E1 GCNT2

Column: 1415-4757-GMB-48-02-e20240138-s7.pdf-9-GENE_1
Genes (38): GABRA4 EXOSC7 DYNLT5 SLC25A25 ZNF598 CCR7 NDRG2 PRR14 ECRG4 FPR2 RAB37 TRIM72 GLB1L3 FOXB2 DIDO1 GRM6 ETS1 STMN2 LHX4 FAM163A SLC4A11 KCNH3 RAP1GAP PDLIM2 FOXC2 CCND3 GJD2 MED13L PENK ZNF454 ANKFY1 ABCC1 ZBTB7B DISP3 STAG3 IKZF1 FGFR2 MAPK8IP2

Column: 1415-4757-GMB-48-02-e20240138-s7.pdf-9-GENE_2
Genes (37): DCC EMILIN3 CACNA2D3 DAB2 SPIDR SSTR1 ACSL6 GALNT9 H2BC12 TNNC2 SVIL SGCZ NTSR1 FYN ZNF492 CACNG7 PSD3 AGAP3 TUBA8 MAML2 SOX14 UTF1 WNT16 NT5DC1 EXT1 MMD2 RBM24 SPON1 RNF122 BOLA3 SPRED3 ANKRD34C HOXB9 ITPR1 NBEA ZNF541 MTFR1L

Column: 1415-4757-GMB-48-02-e20240138-s7.pdf-9-GENE_3
Genes (37): SMAD6 WNT2 GALR2 TSC22D4 ATG7 KIRREL2 CLEC1A PREX2 KREMEN2 GABRB3 CHRM2 FGR NIBAN3 ASIC4 NFYC N4BP2L1 NMS ZSCAN1 NES FLI1 PSMA8 CRTAC1 TRIM9 C1orf162 SLC35F3 CLCC1 ADCY2 LYST IGDCC3 PRMT8 INS-IGF2 CIMIP2B MCAM RAB11FIP4 FOXL1 ALDH5A1 CSPG5

Column: 1415-4757-GMB-48-02-e20240138-s7.pdf-9-GENE_4
Genes (36): PIP5K1C KCNK3 SLIT3 ST8SIA2 KRT222 CLINT1 RGS22 SCRT1 SELENOW AGAP1 BTG2 USP10 CYTH2 DST ANK1 EFCC1 KLF16 CACNB2 KRABD3 JAK1 CFTR C2orf72 CYP2A7 TGFB1I1 SEZ6 NTF3 SH3YL1 ABLIM2 ZNF385A IL1R1 PWWP2B TRIM67 EFR3B ARHGEF15 FGF4 MTNR1B
